Paper: PMC7899856
Source: Rummagene, which extracts columns of genes from supplementary tables. Genes are given as human symbols even where the study used another organism, and not in the table's order.

Column: ct9-12-e00304-s001.docx-0-QIAseq_Targeted_DNA_panel
Caption: SUPPLEMENTARY MATERIAL
Genes (9): MLH1 APC TP53 NRAS BRAF FBXW7 CDX2 KRAS SMAD4
